Gene lists read by software from the paper's tables and supplementary files (Rummagene). Names were converted to human gene symbols, whatever the organism studied; row order is not kept.

Genes (14): CYBB, SYK, CXCR2, MCM2, SQSTM1, TREM2, TGFB1, CD68, TMEM119, LAMP2, SPI1, ATG7, TYROBP, CRYBB1
Column: GLIA-73-2154.nxml-TABLE_2-Gene

Paper: PMC12436987
